Paper: PMC9248360 (part 1 of 2)
Gene lists read by software from the paper's tables and supplementary files (Rummagene). Names were converted to human gene symbols, whatever the organism studied; row order is not kept.

Column: Table_6.xlsx-Features-All-feature
Caption: significant differential expression in each cell cluster were described in the heatmap (Figure 1E; **Table S6**)  Click here for additional data file
Genes (2321): SHANK3, TIE1, ARF4, PEBP1, ECSCR, PGRMC1, ADISSP, DCTN2, SNED1, C19orf33, CDHR5, LMO2, UPP1, GRB10, NAGK, SLAMF6, PHPT1, PRDX2, PTPRM, IFI6, PAXX, CXXC5, COL6A2, GPC6, SHC1, CFD, ARHGAP1, SSR2, DOCK9, CNN2, PDIA4, NDUFB10, CFL1, PTGR1, PSMF1, TRAT1, COX6B1, ATP1B3, DPYD, LIMS1, SLC22A2, PKIG, CXCR5, THEMIS2, CALCRL, EGR1, HLA-B, GSTA1, KIF13B, LYRM1, CHCHD2, CMTM8, NEDD9, SPP1, CRISPLD2, NR4A1, IL17RA, C5orf24, RASSF4, PDLIM5, BCAP29, C12orf75, PMM1, PRDX3, EPHA7, HINT1, ISOC2, SKAP2, TOMM22, PGF, NINJ1, BTNL9, FOS, BANK1, TSPAN4, CTSA, TACC1, NAGA, CORO1A, GBP2, SF3B6, PARK7, CD3D, YWHAE, GZMB, BEX5, ASPH, NCKAP1L, ANXA2, CPPED1, FHL5, AGT, THBD, NLRP3, ITGB7, PPP1R2, PXMP2, RAB27B, PARP15, COA3, PTGS1, NDUFA13, PARP8, SNX10, FAU, IL18, CCL14, ANXA5, CFAP68, LCK, NDEL1, KDELR2, PTPN7, BMP1, TRAF3IP3, MGLL, UTRN, ZFP36, AHNAK2, TBC1D10C, IGFBP6, RNH1, PNISR, ANGPT2, SOD1, SHE, ARL6IP5, CAVIN2, CNRIP1, ATP1B2, CTSZ, ID4, CD247, TUBA1A, ATP5MK, HSPA1B, PPIB, CLTRN, YBX3, WARS1, TPPP3, NDFIP1, CIMAP1B, CHCHD10, SYNE2, TMEM59, AP2S1, TSC22D1, GABARAP, ELK3, TRIM54, IKZF3, EDNRB, NDUFC1, DPY30, FERMT2, SQSTM1, PLEKHF2, AP1S1, PDIA3, TCEA1, JAM3, PCBP2, TNFRSF12A, PER1, AHR, PRKCH, SMYD3, GLRX, UBA2, ITGB2, CKS1B, NCOA7, COBLL1, SORBS2, PTP4A3, TM4SF18, AKR1C3, DBNDD2, HSPH1, RBX1, ILK, GAS6, ABLIM3, EIF4A2, TPSB2, EEF1D, FLT1, NUDT4, FKBP10, ALDOA, HEXB, ACP1, LDOC1, CST3, GRN, ARF3, CD276, PLXDC1, TJP1, ZMYND8, HEYL, MAGED1, EFNB2, BBOX1, SMCHD1, MYG1, GPI, CD86, GAA, MFGE8, CYSTM1, GLMP, TOMM20, CD40, PSMD4, COL21A1, ERRFI1, PALLD, SRGN, ATP6AP1, C3AR1, COX6C, PAK1, EGFR, STUB1, IFITM3, SERPINE1, MYO6, CMTM6, THBS1, TAOK2, ADD1, CLDN3, TMEM141, PYGB, TCN2, STX7, CD14, ACTR2, KRTCAP2, SOST, DYNLL1, TCEAL9, SEZ6L2, CDKN1A, BTG1, CYB5R3, HSPB1, SCIMP, COL18A1, SOD3, NRP1, SDHA, LTBR, TSTD1, MNDA, A2M, RASL11A, CARD16, ENO2, MORF4L2, ITGAX, AP1B1, PSME2, PLCG2, TMED9, ADIRF, PDZK1IP1, MTHFD2, HVCN1, ASAP1, TCEAL4, HNRNPA0, VAT1, PLPP3, OCIAD2, EEF2, AOC1, CTLA4, CCDC50, DPM2, FCER2, SPRY4, FCRL1, TBXAS1, EGLN3, MITF, HLA-DPB1, PLIN2, SMOC2, CD4, LOX, CRTAP, KLF9, SEMA6A, BCL2L1, SERPINB1, WASF2, MAP3K7CL, SAMHD1, PRKCSH, NDUFS4, CDK18, MPEG1, CLEC4A, ZBTB38, TMEM204, PNOC, ECRG4, SPARCL1, ADAP2, HSPD1, SIGLEC6, NFASC, SERF2, EPS8, NDUFV2, RRBP1, IAH1, NUCB2, ALDOC, SPINT1, BLK, MAP3K6, FILIP1L, IFNGR1, SCPEP1, VAMP8, PPP1R14A, COL4A1, NDUFA5, PARM1, IMPDH2, SPATS2L, EEF1B2, PYHIN1, YWHAQ, TMEM37, EID1, ZFP36L1, ID2, JADE1, SIGLEC10, TENT5A, MT1F, CD79A, NEK6, LDHB, CSF2RB, LACTB2, NHERF2, SLC14A1, TESPA1, PERP, EIF1AY, PAM, RCN1, SH3KBP1, RBMS2, DSG2, ACTN1, CRYZ, CPM, REXO2, ABCA1, HSPA1A, TCIM, VSIG4, MAP4K1, HSPB6, MGAT1, ATP5PD, TCTN1, SEC62, SLC7A5, PCED1B, EMP2, GZMA, MPZL1, FYN, MAOB, GIMAP8, NGRN, HLA-DOA, NAAA, ITGA6, H1-4, GNAI2, GIMAP4, PACSIN2, DDX24, MAGED2, TMA7, TST, MAP1LC3A, JUN, CTNND1, WAS, MARCKS, ICAM2, HAX1, GADD45GIP1, CTSB, NDST2, TMCO1, DHRS3, HPGDS, WIPF1, NPC2, SLC15A3, MAST4, SNRPD2, ARL2BP, BLVRB, CHLSN, GJA5, COL6A3, GUCY1B1, TAMALIN, PDCD4, SELENBP1, CREB5, HINT2, HNRNPLL, GPAA1, PIM3, ADAM15, PPP2R1A, RASGRP2, RGS5, SERPINH1, CSTB, DKK3, AK4, ATP2B4, CFAP298, KTN1, DLL4, PHLDA1, PDCD6, NUCB1, HLA-A, PARVA, CLIC4, TUFM, CIAO2A, PLD4, VAMP5, COX7A1, SLC16A3, IGFBP7, SYK, HAVCR1, COX7A2L, SNRPN, CLDN7, CDC42BPA, IGSF6, STX3, RABAC1, SAMSN1, GSTP1, SLC28A1, HTRA1, AOAH, CDH6, DLC1, TUBA1C, COL1A2, P4HA1, MTSS1, PIK3R3, FABP6, AP1S2, SPTAN1, MEIS2, PAX8, FXYD5, EPS8L2, HIGD1B, ERG, MAP3K20, SQOR, DUSP1, GMFG, MICOS10, ZMAT2, NREP, GNG7, PHB2, LIMD2, CRLF2, RIPOR1, TUBA4A, RNF186, TNFRSF13B, HLA-DRA, NOP53, PDLIM1, STK17A, KIF12, C11orf58, NGF, BOLA3, SIRPG, MDH1, CALHM6, TNS1, PLD3, TMTC1, ATRAID, STAU1, NMB, FAM107A, DCHS1, BMP2K, CUX1, ALDH7A1, PRSS23, TMEM91, RCSD1, LEPROTL1, TMEM154, MBD4, LAT, PCSK7, PTPRK, SLCO2A1, AKR7A2, RIPOR2, CAV2, FILIP1, CRIM1, SH3TC1, ZNF331, SELENOH, CANX, EVA1A, RHOA, SYBU, EMC4, TP53I11, PFKL, CHMP1B, HLA-C, SPOCK1, CYRIA, PPP1R15A, LAMB2, TRMT112, AKAP12, VPS28, FGD2, CXCL14, SEC31A, IFITM1, TEK, RNASE1, TUBB, GAMT, MMAB, LYN, HSF4, NOTCH3, ADGRL4, CA9, ADAMTS4, ATP5PO, MARCKSL1, SNCG, HM13, TM4SF1, PTPRF, EPHB4, UQCRH, RENBP, HLA-F, ZNF580, VSIR, DBI, GGT5, TUBB4B, EMP1, NDUFA12, RCAN2, AK1, VPREB3, TP53I3, PTAFR, CTSS, HCLS1, PFN1, HRH2, BLOC1S1, TREM1, AGTRAP, IFITM10, TPD52, PTPRE, TSPAN14, NAV1, NQO1, MS4A2, DDAH2, CAVIN1, HPGD, FLT4, GYPC, ACTB, FTL, SLC22A5, TPP1, PARP4, VCAM1, YBX1, CD59, AKT3, MTDH, DEPP1, PCDH17, FGFR1, FBXO32, PRELID1, COQ4, ACY1, PSMB4, HCST, ZNHIT1, ATP2B1, CTNNBL1, CAPG, FN3K, HGF, HSPA9, YWHAH, PHLDA2, RHOH, MSRB3, DYNC2I1, LSP1, COPZ1, EOMES, IL32, S100A4, SH3YL1, PPP1R1A, MTX1, INSR, PTK2, S1PR3, RNF19A, NME3, RPA3, PDLIM2, GOLGB1, SRGAP2, CYB5A, GIMAP6, PALM2AKAP2, ITM2A, SRSF7, PRAM1, UBE2B, AIM2, TIMP1, HSP90AA1, ZEB2, RBP5, CALR, FHL1, RNF7, OTULINL, RBMS3, GABARAPL2, MMP24OS, SEC61G, STXBP2, FCGR1A, RAB13, ARL1, INPP4B, ARHGEF12, ABCC4, FGR, PSMB9, NPR1, CD79B, SMARCB1, POU2F2, GNG2, SOCS1, IFI30, TXN2, EHD4, LEPROT, ATP5MC2, SEPTIN11, TMEM44, SSBP1, PCBD1, EPAS1, ADGRF5, PSMB5, GNPTAB, SLIT3, SEPTIN4, DYSF, NDUFAB1, LCP2, PCBP1, CYRIB, SOCS3, EMC7, HNMT, SPRY1, CNIH4, MVP, CXCR4, LTC4S, CD163, H2AJ, DAPK1, CMTM7, CRHBP, MYDGF, SLC7A2, LAPTM4A, AKNA, ANXA4, HADHA, XCL2, TYROBP, SEPTIN6, P3H2, SMIM14, RHOF, KLRK1, TMEM265, JAM2, LIFR, SLC26A2, NID1, EEF1A1, KCNMA1, NKTR, COPS6, COX5A, C19orf53, RTL8C, ELOB, ORAI2, EDNRA, CNPY2, CCDC80, DYNC2I2, TMEM47, LHFPL6, SPTBN1, PGK1, HAVCR2, SP110, PLXNB2, POLR2C, PLPP5, CRIP1, NUDT16, NFIA, NHP2, HLA-DQA1, RHOBTB3, BEX2, NR4A3, FKBP5, GBP5, SLFN5, H4C3, EFEMP2, PDLIM3, BAIAP2, CD109, MT2A, PFDN1, BNIP3L, ITK, ECHDC2, HSH2D, CD8B, SEC61B, MALSU1, GZMH, VCAN, RAB34, VWF, TNIK, SLF1, GFOD1, GZMK, COXFA4L2, KLF4, CLEC3B, LAIR1, HSPB8, S100A6, CD83, NR2F2, CIB1, DERA, PTPA, ABI3, NICOL1, GCSH, CA2, ALDH2, MGST3, SSH2, SDF4, RAB11A, CHMP2A, TGFB1I1, SELL, HSPG2, IMPA2, EDN1, SDC1, AFAP1L1, MRTFA, BAD, CYBRD1, PLOD3, ADD3, SDC2, ATF3, LRP2, PCDH12, RIN3, ID3, LGALS3BP, REL, SEMA5B, SYNPO2, FPR1, SOCS2, RGCC, H1-0, LRRFIP1, SLC45A3, RTL8A, MME, IER5, TFG, SYPL1, LGALS2, EFNA1, MT1A, EAF2, COX4I2, EFHD1, RERG, NDUFB2, TNFSF10, C1orf162, CAPN2, SDHC, OS9, GNPTG, CYTIP, CD93, FGD5, VIM, TSPAN9, APOLD1, KCTD3, GSTM1, IL33R, TMED4, LILRA2, CNOT12, CD63, UBC, AFF4, SLC18A2, KANK3, RALGPS2, RNF130, LTA4H, VWA1, NAT8, FOSB, TMED2, DSE, MS4A4A, NDUFB6, AKR1A1, CTNNA1, AKAP13, SAT1, TRIM56, LMO4, LRRC8A, PALMD, SLC39A4, NCF4, CNPY3, DSTN, ATP6V1G1, NFIB, UFC1, TMOD3, ANKRD28, QPRT, PPP1R16A, CEBPB, FBXO17, MAOA, ARPC5L, DPCD, TTC1, SOX4, SP100, ARHGEF15, CLIP3, ST13, PRCP, CES4A, NR4A2, FAHD1, MIF, MIS18BP1, TMEM255B, EBF1, RGS16, CD2, ARHGAP18, FLOT1, AIF1, MPST, NIPSNAP1, NOSTRIN, PGAM1, CLEC12A, CALML4, BST2, NME1, ADGRG1, ZCRB1, TSPAN3, TXNDC15, CDC42EP1, NRN1, MTPN, RAMP2, SPI1, MDH2, NRIP2, IGFBP5, CDC37, PLXND1, TMEM140, JUP, HES1, ENPP2, PRR16, ITGA3, SUB1, RBPMS, EVL, NDUFA11, AFF3, SNX29, CYBA, KCNJ8, SLC67A1, SON, NFE2L1, C1S, IL6ST, CXCL8, CSRP1, PPDPF, PHACTR2, HIPK2, WASL, ACMSD, SNX2, FCGR3A, MSN, CAMLG, TBCA, EXOC3L2, IPO11, RAD50, CD72, CCDC88A, CSRP2, PLAAT3, MLEC, SFPQ, SKP1, ARAP3, ATP6V0A2, CLEC10A, EMC10, MICOS13, HECW2, LIMA1, ITGA7, RAMP3, NKG7, UACA, B9D1, PDCD1, TRADD, APLNR, MTUS1, FKBP1A, CDH5, BCAM, ADGRA2, CLMN, SCAMP3, AURKAIP1, EVI2B, APOL3, PRDX4, GHITM, BHLHE40, TGFBR2, MYO1F, TSC22D3, SLC2A3, AHCY, GAPDH, BHMT, TCIRG1, SYNE1, C1QA, TIMM17A, EIF4EBP1, NDUFB3, MACF1, CBLB, FKBP9, NPM1, HSBP1, CD70, PLVAP, STAB1, EPHX1, COL12A1, SERPINB6, DST, ANO6, THEMIS, SULF1, SLC39A1, KDELR3, ETS2, TMEM106C, PLP2, IRS2, PILRA, PLAC9, CTSH, PLEK, ACTA2, RNF5, MT3, SMIM19, RAB2A, HEXA, SOD2, PEA15, ANAPC16, MPV17, NABP2, TNFSF13B, ATP1B1, FXYD2, WBP1, NFIC, SOX18, DNAJC19, PSTPIP1, NUCKS1, IL2RG, CERS2, IL7R, FLNB, ADK, TPM1, FAM162A, TANC1, HOPX, C11orf96, EHD3, TMEM208, APOE, PLOD2, VMP1, ERP29, SH2D2A, NDUFA8, CSF2RA, GSDMD, SLC43A2, FNDC3B, SUMO3, F13A1, DDX41, PBX1, FCER1G, SLC38A1, SORBS3, ACAN, ARHGAP9, GLIPR1, SELENOS, ATP6V0C, LILRB4, TNNT1, TERF2IP, ARHGAP31, ZNF395, OLR1, RNF144B, SELENOK, DUT, HLA-E, UQCR10, ACO2, SRP14, RPN1, LDB2, SLC39A5, LIMCH1, BUB3, RBMS1, MYADM, CARHSP1, SLC47A1, ZNF385A, CTSL, PMEPA1, CD248, TMEM176B, DOCK6, ID1, PNPLA2, MLPH, HERPUD1, REEP5, BGN, SYNPO, LMAN1, GADD45A, VKORC1, GDI2, GPNMB, TAP1, HPCAL1, MCTP2, RANBP2, ENG, CFH, GALNT15, PDE2A, UBA52, OXNAD1, CP, ANPEP, IFI27, ESM1, TMSB4X, ZAP70, BTK, CAV1, ERGIC3, DYNC1H1, CDH16, HBEGF, CSTA, CSRNP1, PON2, XBP1, EPCAM, PLBD1, IL13RA1, ADAM12, POLD4, GSTM3, NDRG1, GPR183, PTGES3, RETREG1, PLTP, GOT1, COTL1, QSOX1, IRAG1, PTPRG, SPTLC2, KHK, CCNG1, CXCL13, RACK1, ACAP1, EPN1, LILRB2, LAT2, PKM, CLINT1, MACROH2A1, PIK3R6, CTSD, S100A1, ARL2, RNF149, SRI, GOLIM4, IL4R, BACH2, HSD3B7, PLSCR1, LY9, DEFB1, CD68, GIMAP1, PRMT1, FCN3, SGCB, LPCAT2, COXFA4, DENND2D, PDGFD, GJA4, MANBA, OPTN, CDK2AP2, CFAP36, CAVIN3, ITGA1, UNC5B, JCAD, AQP1, POMP, RAN, MYH9, CDC50A, ACTN4, MUC1, RAB32, RNF181, LRP1, ST6GAL1, PSMB7, AREG, PSMD8, EIF4H, CDH2, MS4A1, ISG20, TCL1A, SORL1, S100A12, RSRP1, CSF3R, PRX, NDUFB5, FUNDC2, RDX, SSBP2, COL6A1, SLC25A3, SLC25A4, TXN, NDUFB4, MS4A7, FYB1, PRAP1, SERINC2, ARHGAP24, CCPG1, ANGPTL4, CALU, GPX3, SLC25A6, CBR1, MATN2, GPR174, STK4, TLR2, SNAP47, GNAS, ATP6V0E1, KLRD1, PTPRB, CCND1, CTNNAL1, GRAMD2B, GEM, PDZK1, EDIL3, SSTR2, TNS2, HIGD2A, S1PR1, COL14A1, TXNDC17, GOLM2, SLC44A2, PTMS, TUBA1B, ERH, FSTL1, CSF1, NBL1, NBEAL1, CHCHD5, BID, UBB, JAML, ARPC1B, COX6A1, CSF1R, KCNE4, USH1C, MCL1, MET, PAX5, MYL12B, APBB1IP, BSCL2, FER, TMEM243, B2M, GATA2, TRIOBP, GNG5, LCP1, AHNAK, SLC1A3, ASGR1, PIEZO1, GPR4, APOBEC3C, CD7, LIME1, LTBP3, S100A16, HDLBP, COMMD6, PGD, GRINA, JCHAIN, S100A10, HDC, POLR2H, PRR13, PDIA5, RAB20, MYL6B, MT1X, HLA-DQB1, HILPDA, CEBPD, LTAP1, NACA, NPDC1, SUMO1, P4HA2, CDA, FTH1, SPECC1, LDHA, PRDX1, EHD2, METTL26, HLA-DPA1, FAM167B, HSPB2, ARPC3, PRKCB, NDUFV1, PABPC1, JTB, TGM2, COMT, FMNL1, CDK4, CD53, NAMPT, BDH2, VGLL4, GIMAP5, ARL6IP4, CD96, PTN, ZYX, MYL6, GNB1, ENOSF1, NES, HOXC10, VDAC3, HLA-DOB, SEC11A, ACSL1, STMN1, TIMP3, FAM174A, KRT8, STMN3, GTF3C6, RARRES2, NUP214, MMRN2, BEX3, CLEC11A, ITGA8, GNG11, TSPYL2, MAN2B1, RAB1A, PRKG1, NCOA4, CCN2, CLEC7A, TCF21, LIF, TC2N, LAX1, CALB2, FCRL2, APOC1, FRMD3, HCFC1R1, SYNGR2, CRYAB, MPC2, EMB, LAP3, TMEM147, NME2, RAB5C, HSPA12B, SLCO2B1, AFF1, IFNG, ENO1, LAMTOR1, POLR2I, SYAP1, WDR13, TMSB10, RHOG, MEF2A, SLC31A2, COL5A2, ELF3, FCMR, CFB, ERGIC1, TNFAIP8, FXYD1, NET1, ATP5MC1, XTBD1, CPQ, CX3CL1, PSMA2, PRDX6, SEM1, LILRA5, RAPGEF5, ITGA5, DARS1, CLEC4E, SLC16A4, ITGA4, CRTAM, FABP3, SMIM24, TMEM233, DDIT4, LRRC25, ETFB, SUMO2, LY96, FRZB, FLNA, SP140, ASAH1, CD151, PSME1, EDF1, MFF, CD44, PRDM1, C5orf15, DUSP2, PPIC, NCF1, KDELR1, CCND2, ESD, SHMT1, GJC1, FN1, IFT22, HCK, GATM, HS6ST1, UGT2B7, CD46, ITM2C, SERINC3, CISD1, CFDP1, RNF13, GLUL, NFKBIA, SH2D3C, UCP2, NDUFB7, ZCCHC7, LBH, CCL4L2, PSAP, LPP, BMPR2, MYO9B, BSG, PLN, SIT1, TBC1D8, IL2RB, MDK, AGRN, WDR54, TNFRSF9, CD3G, RASIP1, NFKBID, RAB27A, MAP3K8, JAG1, VDAC2, ACSM5, SPTSSA, MORF4L1, FBLIM1, RASAL2, ADI1, METTL5, LST1, MTFP1, GDF15, SPARC, PPP1R12A, CD19, CRIP2, SH3BGRL, CD9, HIP1, COL3A1, ATP6V1F, APOBEC3G, ABI2, SH3BGRL3, ALDH1A1, ARGLU1, HLA-DQB2, AK2, PTPN14, PARP1, NDUFS3, TLE5, ETS1, LAMP1, EML1, HSP90AB1, MYCT1, CCND3, TIMP2, ANXA6, SEPTIN1, ADIPOR1, SEC61A1, EEF1G, PPT1, BNIP3, RUBCNL, NTRK2, CTSW, DIPK2B, SLC44A1, CPE, FCGR2B, NTPCR, ADA2, LARP6, BCL2A1, TNFAIP2, GNS, P2RX5, H2AC6, NFKBIZ, LILRB3, HYAL2, YWHAZ, FBP1, KLF6, TTC28, F8, GNAQ, MLLT3, MVK, KLHL23, IGFBP4, GAL3ST1, PRUNE2, S100A8, ATP6AP2, EGFL7, PNMA2, PXN, ARF1, ELOC, SPR, GARRE1, CALM2, SKAP1, TPSD1, ADCY4, AEBP1, SERTAD1, TYMP, BTG2, PYCARD, C12orf57, DUSP23, MYLK, HLA-DRB1, YIF1A, TGFBR3, BACC1, RBM39, IL20RB, F2RL3, SUN1, SEC14L1, TNFRSF13C, NBN, ECE1, IRX3, POLD2, ANTXR1, PGM1, CYB561A3, CACYBP, WFDC2, LAMC1, TNFRSF6B, OAS1, TMEM14C, ABCC3, KDM6B, INAFM1, EIF3L, AGPAT2, KIAA1191, HLA-DQA2, ATP5F1B, ITPRIP, LRRC32, RTN4, NUPR1, IGFBP3, RBCK1, AQP3, TTN, SYTL3, BTN3A2, SERP1, ATP6V0B, SELENOP, WWTR1, CD8A, PLEC, ITGAM, TPI1, UQCRQ, TALDO1, APMAP, STX11, TINAGL1, FAT1, GRHPR, CXCR3, S100A2, LGALS3, NECTIN2, TREM2, IL3RA, CCT3, CRYL1, GPSM3, ADGRE2, CALCOCO2, RHEX, P2RX1, TSPO, ABCC9, RUNX3, GPX4, RNASEK, BICDL2, BCKDHA, RIN2, NIT2, CPA3, EIF4EBP3, ZFP36L2, SELENOW, SLC11A1, TMEM230, IDS, HMGN1, RNASE4, COL4A2, SERPINF2, RNASE6, EIF3E, ASS1, ZBTB16, ALOX5, ELL2, CES2, CCR7, LMAN2, EMP3, PLK2, REG1A, PMVK, CD69, NME4, CREM, DCBLD2, PHB1, MOCS1, ATP6V0D1, FXYD6, COX7B, CLK1, CD22, SEPTIN2, NNMT, GALNT14, ITGB1, EIF4A1, CPVL, CHPF, ADGRL2, SERPINA1, ACADVL, TCEAL3, OASL, ADM, CHID1, ARRB2, PPFIBP1, TKT, KANK2, SDCBP, FOLR1, JUND, SLC3A1, NDUFS7, EZR, CD27, RGS19, NAIP, PDAP1, S100A9, HEG1, PHF20, ACLY, TMEM120A, RESF1, MYO1C, SUCLG1, GRB2, FOXP1, PHYKPL, PLK3, STARD8, CTSC, DAD1, CNN1, OLFML2B, VWA5A, C19orf38, CA12, PDE4DIP, RSU1, CD48, ESAM, TAGLN, MGST1, DNASE1L3, IL18R1, CXCL16, SLAMF8, RAB31, LAPTM5, SLC5A3, HYI, PRDX5, TECR, H3-3A, RILPL2, CLDN4, ACSM2A, CNN3, ECHS1, FSCN1, RIC1, SHISA4, STOML2, APRT, ALOX5AP, ATP5F1C, HSPA8, PPM1K, TSPAN1, GZMM, CYC1, RBP7, NAPSA, GCA, CYBB, PDGFA, RBP1, WSB1, VCL, CD99, SHROOM4, NOL3, CSPG4, PIK3C2A, SMTN, CD5, ATP1A1, FCGRT, GBE1, PIGP, LMOD1, ACSL4, CCDC85B, TRAPPC5, C1R, CCNH, GLIS3, C1QB, HMGB1, SLPI, PDCD5, FZD4, CD302, EFHD2, CD36, PNRC1, KLRC4, CA4, HADHB, MYC, AIF1L, PRF1, RASD1, PDLIM7, LY86, HLA-DMA, DAPP1, LIPA, PTPN6, ARHGAP10, ETNK2, FIS1, RAPGEF3, DPYSL2, TMEM219, UBE2E3, LAMTOR5, NAXE, HSP90B1, ARHGEF17, MYH11, CALM1, CD37, PSMB8, HDGF, VDAC1, NDUFA2, TAF7, S100A11, PABPC4, FABP5, CD52, PLS3, TGFBI, CLTA, CNDP2, PHACTR1, MIOX, ADAM28, PLXDC2, CLEC14A, MYOCOS, SH2D1A, CLU, DNPH1, ARID5B, VPS37B, BKGD, BTBD3, TMEM88, CTNNB1, NHERF1, CMBL, HTATIP2, SASH1, BCL11A, MLF2, TRIP6, ATOX1, BLNK, GADD45B, KLF2, MFSD1, MYO1B, RAD23A, PCOLCE, FCGR2A, KDR, ZNF428, GAPT, TXNIP, RALGAPA1, EPHX2, THY1, LMCD1, TMEM98, CKB, BHMT2, SEPTIN7, COL8A1, TM7SF3, SERPINF1, CD55, EPHB6, COX7C, MUSTN1, MAL, MX1, SERINC1, EMCN, GJA1, ECM1, COX5B, TOMM7, CALD1, CFP, NCOR2, FHL2, TAGLN2, SLC37A4, CXCR6, SPOCK2, CTTNBP2, TCF4, ARHGAP29, DDC, CD82, UQCRC2, CD81, C1QC, COQ9, VAMP2, GSN, HPN, PNKD, RGS13, RAB11FIP3, OAZ2, NDUFB9, HIF1A, ATG3, GASK1B, UBE2D2, SELENOM, IER3, PTTG1IP, PGLS, CHST12, CLDN5, STOM, EIF6, PHLDA3, CCL2, RGS10, TNIP1, C1QTNF1, CD74, PDK4, SHMT2, NDUFS2, PLAAT4, PARVG, IFT57, MEF2C, HNRNPA2B1, IRF8, SSPN, LMNA, SPIB, EIF3F, NTRK1, FDPS, IFNGR2, CIAO2B, ADAMTS1, GATA3, RAC1, CD33, FCRLA, PDGFRB, JUNB, FGL2, GLG1, APLP2, MAP4, FKBP4, TPM4, SWAP70, PICALM, ARHGDIB, LAMTOR2, MT1E, RHEB, SEMA3G, SSR3, SPAG4, RHOC, CDH13, RASL12, TUSC3, TNFSF13, TNFRSF1B, POU2AF1, TMEM9, MUC3A, ROBO4, PTPRC, AAMP, MLST8, CST7, PLPP1, LTB, ECH1, HSPE1, OAZ1, MTHFS, TSPAN13, LGALS9, CASKIN2, NAA38, MORN2, SERPING1, SLC39A14, LY6E, KLF7, TIPARP, CCDC102B, C5AR1, TMBIM6, IFITM2, DDX5, RGS2, FBN1, ACAA2, GET1, DDR1, KRT19, BCKDK, APP, ACVRL1, CD3E, MGP, MXRA8, TRAP1, MSR1, MPZL2, SPINK13, KIT, JPT1, DDT, TSPAN7, PECAM1, CREG1, MAT2A, ANXA1, HNRNPA1, MYL9, NOTCH1, ALKBH7, ADRB2, ACADS, MT1M, TPM2, PCSK1N, TIGIT, ACTG1, DCDC2, SMAP2, MSRA, AP2M1, PAM16, ENPP3, DUSP6, IRAK3, TNFAIP3, NCKAP1, TMEM205, LIMS2, IKZF1, TCEA3, IL1B, LTBP1, ARMCX3, TSEN54, NDUFS5, CDC42EP4, AP3S1, C3, TMED3, PMP22, ATP5F1D, CYYR1, GUK1, MAFB, ARRDC2, TMEM109, CLEC2D, RAC2, SRSF5, PLAUR, NEXN, RNASET2, LILRB1, NOTCH4, LAG3, ITM2B, LYZ, CCL3, ZBTB20, TPSAB1, NAA20, RNF14, GSTO1, CIRBP, PLAC8, GBP4, APOBEC3A, GSTA2, ATP5MC3, MBOAT7, MZT2B, IMP3, ATP5IF1, CD300A, COX8A, RRAGA, FCN1, LAMTOR4, RNF128, RHOB, SELENON, MCFD2, PINK1, HLA-DRB5, ZFAND5, GPRC5B, LGALS1, S100A13, MAP1B, UXT, DBN1, TOX, BATF, GUCY1A1, CERCAM, H1-2, NCF2, GALM, ATP6V1B2, FOSL2, COL1A1, COX20, GPR34, VASN, PDIA6, NEFL, MPP1, APOL1, TFPI, CSNK1A1, MTR, SEC11C, CEACAM1, SNRPE, SLC25A5, SLC7A7, EFNB1, SMIM3, ACER3, NTN4, ATP5PF, MGST2, ALS2, ARPC5, TMBIM1, SLC38A2, CNST, KRT18, COL15A1, SAMD3, TBX2, SDC4, DGCR6L, CCL5, PTPRCAP, MYL12A, MCAM, MPG, PFKP, ENPEP, VASP, ISYNA1, NDUFA6, LUZP1, SRP9, GPRC5C, TMEM176A, ISCU, PREX2, MZT2A, SPINT2, RNF213, MS4A6A, SMCO4, CMC1, BIRC3, P4HB, TRAPPC2L, ARHGEF6, HLA-DMB, TLE1, EIF5A, RPN2, XCL1, DUSP4, SGK1, GRAP2, DNAJB9, HSPA5, HDAC7, AIG1, LPCAT3, NFATC2, LYST, CD24, KCTD12, OLFML2A, ACAT1, CLPP, CCL4, NDUFA7, PIK3IP1, NDRG2, DAB2, BCAS4, MCRIP2, SBDS, ICAM1, CNPPD1, HMOX1, SNX3, CCN1, PFN2, RIDA, DDRGK1, SLC8A1, PODXL, ZEB1, PLAT, MYD88, RGS1, ARPC1A, GINM1, CASP1, ICAM3, NIBAN3, CDIPT, PRXL2A, CD34, DYNC1LI2, GALC, GIMAP7, SH3BP5, SMIM26

Column: Table_6.xlsx-Features-Epithelial-feature
Caption: significant differential expression in each cell cluster were described in the heatmap (Figure 1E; **Table S6**)  Click here for additional data file
Genes (1565): KAT2A, PCK1, SFXN3, EPHA7, MX1, SMCO4, MYL12A, GPBP1, SLC23A1, NUPR2, SNX10, DERA, SLC4A4, GRHPR, CIB1, ANK1, DLG1, CAVIN3, FAM53C, CAMLG, PHYH, NEMF, APRT, COL23A1, ST13, PPP1R14D, RALBP1, CASTOR1, S100A16, HSPA1B, MORF4L2, PRAP1, FRMD5, FTH1, CD44, TPM3, ATP6V1G3, UCHL1, PHF14, ATP5F1D, CD99, S100A10, NR2F2, FXYD4, NOL7, KMT2E, CLTB, SNX6, TP53BP1, TM4SF4, NFIB, USP3, H1-2, SUB1, FOLR1, PTGS1, RBM43, TCIRG1, PCLAF, COX6B1, FUOM, CCNI, BCAM, BICD1, PKM, BORCS7, GINM1, OXCT1, CLPTM1L, COL21A1, SLC6A3, FABP5, RBM39, OAS3, FAU, TPI1, SREBF1, BTN3A2, OSGIN2, ATP6V1H, RWDD1, SLIRP, IGFBP4, HGF, AKT3, LMAN2, FUNDC2, SCG5, SELENOK, DUSP10, ATP6V0A4, COX5A, SERINC1, TAP2, PHLDA3, ATP6V1A, NDUFA12, WWTR1, LTC4S, NCOA7, PET100, CTSA, BAIAP2, GLIS3, IL20RB, SERPING1, ACTG1, NAT8, CALM2, PHLDA1, SPCS1, CMBL, NPM1, PTTG1IP, CDC42EP1, RCAN2, DBI, ACMSD, HSPB8, ID3, SCOC, RPP21, SHC1, MMP24OS, FGF9, ATP5F1A, ZEB2, CSNK1A1, SP100, ATP6V1C2, DEPP1, TYMP, PPP1R1A, TNRC6B, MT1E, NDUFS6, HYI, FKBP8, PLOD2, YBX1, MLPH, CHCHD10, GCSH, SLC23A3, FSTL3, EMC10, CSNK2A1, ANXA6, ZNF395, ZNF467, DDR1, MLEC, TAP1, ADAR, PRSS8, MTFP1, PPIA, SAA1, DPYS, CLNK, PTPA, CNDP2, PDE7A, NUDT1, GNG11, NEDD8, HSPA2, TSPAN12, ANPEP, ATP5F1B, TIMP3, C1orf21, ERLN, SDF4, UFM1, PDIA5, PPDPF, TOR1AIP1, TSPAN6, ATP6AP1, HSP90AA1, TTC38, MYOCOS, CDHR5, CCDC146, REG1A, RIGI, MIF, TGFBI, N4BP2L2, HSPA1A, ANXA2, AMACR, CHCHD2, RNF181, NDUFA1, WNK1, GSTM3, SELENOH, CHL1, ALDOA, ARGLU1, SLC2A2, CD70, GTF3C6, EIF4A1, FABP3, KCNJ1, PTP4A3, ATP5PD, FMC1, ERH, PSAP, TSPAN1, BTG2, NDUFS7, ADGRF5, LEPROTL1, CLDN7, HMGN2, PTGR1, HSPD1, TPSG1, PLK2, SDHD, ZBTB38, APLN, ZNF207, HMOX1, HSF4, FGD6, MROH2A, EEA1, EIF4B, TRIM55, C19orf33, CERCAM, SFT2D1, WDR54, IL6R, LAPTM4A, PXMP2, SCIN, ANGPTL4, C1S, PRELID1, SLC43A2, VPS28, CRACR2B, NHERF1, EDIL3, ZFAND2A, RAB17, MPHOSPH8, IGFBP6, POGZ, PAFAH1B1, IMP3, CRELD2, BHLHE40, PON2, CYCS, SQSTM1, TUBA1A, TGM2, COQ9, GLUL, IL18, KLF6, ARPC1B, SLC22A2, HLA-DQA1, DTX3, BNC2, CLMB, RHOC, SLC4A1, SORL1, NDUFA2, LGALS2, NME2, ADAM15, NDUFB10, IRF1, CNIH1, HMGB1, TSPAN8, IFITM3, EXOSC7, YBX3, TMED10, STAT6, NDUFB1, SORBS2, YME1L1, DCDC2, JPT1, H2AZ1, TMEM91, SAT1, PLLP, CGNL1, NUDC, TOB1, TMEM9B, SLC2A9, SPP1, CLDN4, TSPAN3, HNRNPA2B1, DPM3, EZR, ACSM2A, SERINC2, TNIP1, PPM1G, RSRP1, ASAH1, HOXB6, RPN2, DAXX, DPH1, BKGD, TUBA1C, HACD3, NEFL, EXOC4, RRAS, ATP5F1C, MTURN, SEM1, TMEM120A, IFITM1, RNF128, MDM4, COL6A1, GPC6, P4HB, KIAA1191, FLOT1, MAL, NBDY, FSCN1, ACTN4, FXYD2, ANXA4, BCKDK, PBX1, PEBP1, DUSP1, SH3YL1, SNAPIN, TNFRSF6B, SLC5A12, SDHA, SPINT2, LRP1, TCN2, ADAMTSL4, MT3, JUP, EEF1B2, CALM1, UQCRFS1, IFI27, TRIM2, S100A11, RIPK2, HMGN1, POLD4, FAM24B, IFI35, AOC1, CMPK2, ADAM10, CCDC74B, MTHFS, PCMT1, NRP1, UGCG, HIGD2A, HNRNPA1, CDK2AP2, RAB25, DLD, DCBLD2, LAMTOR5, UFC1, SELENOP, SCAMP3, PARP14, DSP, TNFSF10, DTYMK, CDK6, ISG15, FAHD1, ARPC5, VAMP5, SFN, CMSS1, LSP1, CDH16, EMP3, KRT7, MVK, ARHGEF2, DUSP23, PYGB, PARP10, HM13, POLR2J3, IFI6, ATN1, APOBEC3C, CD46, BRD4, MGST3, HIGD1A, PSAT1, PLP2, EFHD1, HADHA, MFSD12, PRAME, CISD1, SNRPE, PIPOX, TPR, STAT2, ERBB3, COX7B, FOXI1, UGT2B7, COL1A2, CLRN3, DNPH1, ATP6V0C, SCD, CRYBG1, EIF1, ACY3, NPTX2, UBR4, GDF15, IRX3, SNRPC, GPI, PCBP2, NDUFB6, PTH1R, LOX, S100A6, DUSP15, TRIM54, ANO6, PCSK1N, UBE2C, STAT1, FNIP1, SELENOF, SERPINA1, ICAM1, CCDC12, ACAT1, NAPSA, UQCR10, HSPA6, ATRAID, TSHZ2, ADGRF1, UQCRB, TMEM243, MTMR11, NR4A1, TMT1B, TXN, ARHGAP24, PFDN5, MPC2, DSG2, CLIC4, COL6A2, VKORC1, TOR1AIP2, COX7C, GALNT14, AFF4, SPAG4, AKR1C3, EIF5A, CAMK2D, DBNDD2, NHS, CLK1, SOD1, LY6E, COXFA4, SLC22A5, SHFL, NDUFB11, FN1, RHOB, FXYD3, PLAAT3, PTGES3, UMOD, RTN4, NDRG1, ALKBH5, DDIT3, AHCY, MX2, SRSF5, ZFP36L1, FTL, LMO7, DNAJB4, ITGB6, IFI30, CDH2, ECH1, NR0B2, NUPR1, PDZK1, CD55, SYNJ2BP, IFIT3, XAF1, SLC44A2, GINS2, TMEM106C, MDH2, CCDC107, KDM5C, TNFRSF21, RPAIN, GCHFR, EPC1, PGM1, RETREG1, SNRPD2, SARAF, PIM3, FLNA, VCAN, VCL, ATP5PO, BDH2, ASPDH, DDC, PRDX5, TSPAN9, SLC38A1, PHGDH, RASD1, JUNB, CTSB, MICALL2, BOLA3, MT1F, TMA7, CD164, BAG1, GLYATL1, QSOX1, SHMT2, RIC1, KANSL1, H4C8, NDUFA5, MUC1, TXNDC17, C18orf32, RBIS, ALDH1A1, IL32, SLC16A12, SLC3A1, EEF1A1, MKI67, COX6C, BHLHE41, EIF3K, BBOX1, GSDMD, SMIM22, NFAT5, CACYBP, TYMS, SLC6A13, SERTAD1, PLS3, ATP5IF1, TPM1, TAF1D, BACC1, TUBB3, ZNHIT1, DHFR, ATF7IP, PDK4, CAPG, ANP32B, SH3BGRL, DLGAP4, LDHB, HRCT1, SYNE2, OCIAD1, TRIM22, RAB5IF, C14orf119, BAZ2A, TAGLN2, AHR, HMGN3, LPP, EAPP, NME4, CDH1, DNAJC8, HLA-DRB1, SDF2L1, RHOBTB3, SON, BNIP3L, MAPK1IP1L, SHISA5, SMDT1, TMPRSS4, ATF6B, AIF1L, JUND, ACTB, SRSF11, SLC16A3, ATP5MC3, ATP6V1G1, CCND1, EPHX1, SDCCAG8, DDX5, GPAT3, LGALS8, RRM2, CDH6, SH3BGRL3, CPVL, TMEM205, HILPDA, PIERCE1, ATP5MF, CSRP1, SAMD9, MYRF, JTB, PIGR, GNG5, MLLT11, TMEM14B, BTN3A1, CP, CAV1, EIF4EBP3, CLMN, H2AC6, NUCB1, CFL1, APOC1, AZGP1, FAM3B, SLC25A4, S100A2, UGT2A3, TACSTD2, CAMTA1, UBE2L6, MDK, MZT2A, DEPTOR, FOS, AP1M2, HLA-F, CD81, COXFA4L2, PRKAR1A, LAMB1, MAOA, JCAD, ATP5PB, RPRD2, TTC14, CRIP2, TMEM37, BSG, RO60, KAT6B, DCXR, TUBB4B, ATP6V1D, BHMT, COMMD6, KCTD1, ZBTB7B, TOMM6, ATP5MG, CENPF, PNKD, TNS1, UBC, MCL1, NPDC1, ATP5MK, SPINK1, EEF2, NSA2, TSC22D1, NET1, TGFB1, BMP1, TRIM8, H2AZ2, TMEM14C, EFEMP1, GLRX, TMEM219, SYBU, RBP5, H3-3B, CALB1, FKBP10, VCAM1, HDGF, UQCRC1, HSD3B7, ANKRD10, DTX3L, EDN1, LPCAT3, ZNFX1, PLCG2, CA9, CACNA1A, TMEM59, ATP6V0B, SEMA3C, HNRNPA0, ALDH4A1, ARPC1A, PARP9, UBE2D2, P4HA1, PHLDA2, PIGH, NIT2, ATF7, MACF1, ZNF44, HSD17B12, HSPA8, OGDHL, CD63, NME1, CBR1, CLIP3, MPC1, WSB1, ERGIC1, HSPH1, ANAPC5, RNF213, HCFC1R1, IER2, RFX3, MAP4, COL1A1, AKAP12, NIBAN2, PLAAT4, METRN, SPINT1, COL18A1, KNG1, PAPOLA, ACAA2, CUTA, SVIP, NHP2, IGFBP5, DDT, CYC1, LMNA, G0S2, DDX24, MGST1, RGS2, TCERG1, TMBIM1, PRCC, UQCR11, GPRC5C, ATP5MC1, CTSH, H2AJ, PRRC2C, BRD2, UQCRH, DDX17, BICDL2, GAL3ST1, AKR7A3, ARMCX3, ANXA3, CYB5R3, EGR1, IFI44L, BIRC3, KCNJ15, ABCC3, AOX1, SPARC, GBP1, VPS72, AGT, S100A14, GYS1, SNRNP25, HNRNPU, ATOX1, HLA-DQA2, EIF4A2, MME, CDK18, RBBP6, LYG1, ITM2A, BEX4, CALML4, ATP6V1F, CD74, TMED5, CRIP1, IPO9, PAM, PFDN2, PGAM1, EIF3H, MYL12B, PRRT2, ANAPC16, MID1, SF3A2, ERBB2, ACOT7, NOTCH2, TMEM176B, AGXT2, ARL6IP4, NDUFA6, COX6A1, AKAP9, SLC4A9, BNIP3, SLPI, YWHAQ, ERBB4, PHPT1, COX8A, GPX4, CA12, P3H2, SF3B5, FOXM1, ACSL4, MMP7, TSPAN7, KTN1, CEP170, EFNA1, AURKAIP1, KRT8, ATP1B1, ATP2B4, RUVBL2, CTSD, EPHB6, RGS10, CENPM, APOE, SLC37A4, CALM3, EIF2AK2, CUBN, CMC1, NCOR1, NAV1, PEA15, MYO6, NMB, ACY1, MYDGF, POLR2L, EVA1A, GAMT, KDM5B, C12orf57, ARPC2, NDUFC1, DDIT4, MUC20, RND3, CHPF, TPT1, UHMK1, GLO1, MOCS2, NEDD4L, PRR13, SCARB1, CST3, SYCE1L, FAM174C, CES2, DICER1, GPD1, COA6, DAB2, MGLL, VIM, AQP1, CAPS, RAB3GAP2, TM4SF18, RNF186, TCIM, ZBTB18, ATRX, TBC1D23, PSME1, KRT19, REV3L, PNRC1, PELI1, ACSM5, SYNGR2, RACK1, LGALS1, HLA-DPB1, CCL2, ARL6IP1, PARK7, MINDY2, EVA1C, HLA-E, HLA-DRA, SDC1, STAT3, SLC25A3, PRDX3, H2BC5, FIS1, MSRA, GRINA, SYNGAP1, ATP6AP2, PHIP, TMEM176A, ROMO1, LIME1, ITM2C, TBC1D4, SHISA4, TXNIP, AQP2, ZBED11, RAN, H3-3A, SLC16A4, COMT, CD9, SUMO2, CYBA, CGREF1, ATP5PF, GFPT2, TAF7, DDAH2, IDS, NDUFC2, LOXL1, GSTK1, CNBP, STING1, MIOX, SLC39A5, DRAP1, STARD13, CD151, SERPINA5, CAMK2N1, TMEM265, ASS1, GATM, LSM3, LUC7L3, PKD2, OCIAD2, UBL5, NNMT, NDUFAB1, COX7A2L, PRRC2A, COX5B, IMPA2, PFKP, NFKBIA, PPP1R15A, RNF145, PSMB8, ENO1, C1QL1, NDUFAF4, DNAJB2, NFE2L2, RCAN1, SMIM3, KDELR2, PTPN14, PTN, DCTN4, MLLT3, SFT2D2, SSC5D, CKS2, UBAP2L, CELF1, NDUFB3, PML, SELENBP1, MTR, PGF, SELENOW, SH3PXD2B, PTGER3, NFIX, ADM, IER3, SNRPB, AP3S1, SPTLC2, CXXC5, IFIT1, RANBP1, GSTA2, NDUFB9, CLU, NIPSNAP1, PGK1, GON4L, HIF1A, MYH9, PNRC2, OAS1, ENAH, BAG6, PRDX1, SOX4, NSMF, METTL9, CLASP1, SUCLG1, SPTSSA, NDUFS8, ATP6V1B1, CRYL1, PERP, LYPD1, TMEM213, KPNB1, JUN, GABARAP, CRYZ, COPA, CORO1C, IGFBP7, RAC2, ATP1A1, MSRB1, MSI2, DYNLT1, BLNK, MAL2, ZKSCAN1, KRT18, TRIM56, CLIC1, PRDX2, IRF7, PPP1R18, IARS1, SEC62, PLIN2, LSM5, NR4A2, ANXA11, UQCC2, IRF2BP2, PTGDS, DDX39B, MAP1B, GTF2H5, SERPINE1, EGLN3, MECOM, HSP90B1, BIRC5, GAPDH, STMN1, RNASET2, ZBTB20, SEMA5B, FABP6, QPRT, CCL15, LSM2, SLC2A5, SPATS2L, C16orf89, FCGRT, PSMB9, CSTB, PACRG, SLC39A4, ARHGAP18, CPE, SNCG, BST2, PRDX4, PTMA, OST4, CA2, CD59, EIF3L, AHNAK, IFIH1, TIMP1, VDAC1, TMED9, TRIM9, EGLN1, TFCP2L1, CSRP2, LGALS9, HNRNPA3, DAD1, AK4, HLA-B, MBNL1, CYSTM1, CD68, SLC25A6, IVNS1ABP, PEPD, CNOT12, CANX, NOL3, TSPAN4, DHRS7, SERPINH1, SMIM5, GSN, OASL, PDE1A, HPRT1, FLNC, CIMAP1B, SLC29A1, TRIM5, GGH, EIF5, DIAPH2, TCEAL9, CLTRN, SCPEP1, HPN, RNF144A, CCNH, H2AC25, SCNM1, CAPRIN1, CMTM6, HLA-DPA1, DNAJB1, PDLIM1, TMEM256, COMMD7, TMEM50B, PRP4K, CD24, TM7SF3, ENTPD6, CISD3, RERG, GADD45A, RAB11FIP3, NEU1, CALD1, MT2A, SSBP2, ENPP3, EEF1D, PAPPA2, LSM4, COBLL1, BTN3A3, RNASEK, HP1BP3, RTL8A, C1R, CLDN3, MICAL3, RBM25, CYP1B1, FGL2, FNBP4, ZNF83, YWHAB, GLYAT, IFRD1, ARL4D, PHF11, MZT2B, TFPI, COLGALT2, HSD11B2, MYC, GADD45B, TMEM52B, PI4KB, DSTN, PSIP1, LMBRD1, DEK, PPIB, CREB5, HLA-A, ANKRD33B, CIRBP, UQCRQ, ENO2, VMP1, C12orf75, TMEM45A, TMEM141, ARHGAP29, SYTL2, WDR72, DEFB1, COX4I1, ECHDC3, MFSD2A, TMSB10, PFN1, MARCKSL1, BBLN, COX7A1, KHDC4, TCEA3, BRK1, APOL1, VAT1, MYOF, NBPF15, APLP2, MAGED2, MBNL2, ISCU, HSD11B1, IFIT2, IGFBP3, MAP3K20, TNIK, TPST2, SRRM1, CLDN8, PNP, MICOS10, ATP5F1E, ANTKMT, PSMB1, SPINK13, RNF149, MET, GPR15LG, ERRFI1, WDFY2, NDUFS5, AP2S1, SSR3, TSPO, MYO10, CARHSP1, SCP2, GPX8, ATP6V0D2, HEPACAM2, SMIM24, ARHGAP1, TSC22D3, TM4SF1, MYL9, UBB, NICOL1, GRAMD2B, PNN, IDH2, GSTP1, ANXA5, SLC47A1, COA3, BEX3, TMPRSS2, SMIM29, ARL2, GUK1, SLC25A1, PNISR, NACA, DNAJB9, HAGH, CD82, RCN1, TAPBP, APLP1, CD2AP, APOM, MGST2, WFDC2, COX7A2, VEGFA, RING1, MCRIP2, LIMA1, SNX3, IFI27L2, SLC28A1, SQOR, SCNN1A, ECM1, VTI1B, CXCR4, SLC67A1, FBXO17, POLR2E, RHCG, CCDC50, CLCNKB, ARL4C, ARSJ, AKR1A1, RHOA, BPTF, H4C3, KDELR3, TRADD, LDHA, SKP1, RSAD2, NME3, BASP1, SLC39A14, EPCAM, OAS2, PRR15L, OGT, RIDA, PDHB, TMEM139, TRIO, RHBG, WDR83OS, ISOC2, CTSZ, TNFRSF12A, ETNK2, VAMP2, CDC42, TUBB, ARID4B, HIPK2, LITAF, HLA-DQB1, CLDN10, GALNT11, RBBP8, GABARAPL1, SPOCK1, RDH11, MAT2A, ITM2B, SDC2, PDZK1IP1, CYB5A, STUB1, SLC26A7, PTTG1, TMBIM6, DNAJA1, GEM, AK3, IFITM2, NDUFA13, AMN, GSTA1, PXK, FKBP3, FAH, GPX3, DMKN, ZBTB16, DNM1, CAV2, ID1, HMOX2, ENPEP, STK17A, NFIC, CD320, HPCAL1, ASH1L, TMSB4X, EIF6, NDUFA3, TEX264, BHMT2, NBN, BIN1, WHR1, S100A4, HLA-C, ACAD11, IFI16, AHNAK2, TUFM, HLA-DRB5, EIF1AX, RHOG, ATF3, B2M, ELF1, VAMP8, HSPB1, CDK5RAP3, PFN2, TIPARP, UBD, ABCA5, METTL26, TK1, ECHDC2, ELF3, LTBR, FAM107A, H2BC12, SEPTIN4, NAP1L1, ACO2, RTRAF, C3, ATP5ME, MED15, TST, AQP3, ZNF37A, MPZL1, KCNMA1, TRAPPC5, TMEM54, SDC4, YY1AP1, CERS2, RBCK1, RARRES2, MRTFA, BGN, SBSPON, NDUFB2, LGALS3, AKAP13, FOSB, MEIS2, LENG8, NUCKS1, FOXP1, AHI1, ZNF638, COX16, SP110, PPP4R2, BAG3, SMG7, SOD2, FHL2, ERP27, ANXA1, S100A1, PGD, NCKAP5, GABARAPL2, SLC25A5, CKB, PIGC, MAGI1, LGR4, GRB14, DST, NBL1, NUDT16, CXCL14, GLS, ZNF385A, RRBP1, ILF2, ARG2, HINT1, LRP2, PDIA3, ANAPC13, EIF4EBP1, TAX1BP1, ERG28, PDIA6, MACROH2A1, GOPC, HELZ2, SEC14L1, VAV3, COPS9, EIF1B, ABL2, NPC2, PLTP, FXYD5, NOP53, SLC12A1, NIPSNAP2, ADIRF, MRS2, ARF1, STK4, CRYAB, ATP5MJ, KHK, IRF9, PPP1R16A, SELENOM, LGALS3BP, ZFAND5, TRIM38, SRSF1, HSP90AB1, ACSM2B, LACTB2, TUBA1B
